Paper: PMC7078523
Source: Rummagene, which extracts columns of genes from supplementary tables. Genes are given as human symbols even where the study used another organism, and not in the table's order.

Column: main.nxml--FormulaNo; main.nxml--Formula_No
Caption: The percentage drug loading was determined for all nanosponges formulae (F1-F8) as listed in **Table 3**  Percentage of drug loading of GRI-NS formulaeF1F2F3F4F5F6F7F8
Genes (6): ATP5PF F2 F3 F5 F7 F8
